Source: Rummagene, which extracts columns of genes from supplementary tables. Genes are given as human symbols even where the study used another organism, and not in the table's order.

Genes (8): FIG4, SOD1, VAPB, SPAST, SQSTM1, TAF15, SETX, HNRNPA2B1
Column: 415_2022_Article_11505.nxml--Gene
Caption: However, three variants were in genes normally causing disease in an autosomal recessive pattern (ALS**2**)  Significant variants identified in long survivors with motor neuron disease (MND)FIG4HNRNPA2B1SETXSOD1SPASTSQSTM1TAF15VAPB

Genes (24): TAF15, FIG4, NEK1, SQSTM1, NIPA1, SETX, ALS2, GRN, MAPT, HNRNPA2B1, ERBB4, CHCHD10, SPG11, UNC13A, SOD1, PRPH, FUS, SPAST, CCNF, ANXA11, DCTN1, VAPB, NEFH, PFN1
Column: 415_2022_11505_MOESM1_ESM.docx-0-Gene
Caption: Supplementary file1 (DOCX 35 KB)

Paper: PMC9971124
